Paper: PMC7779777
Gene lists read by software from the paper's tables and supplementary files (Rummagene). Names were converted to human gene symbols, whatever the organism studied; row order is not kept.

Column: main.nxml--Gene
Caption: Naba and selected those shared by at least four out of five of them (**Table 2**)  The “core genes” upregulated in macrophages in response to Prune-1 overexpression in TNBC cellsCCL2CCL3CCL4CCL5COL4A1CSF2CSF3FN1IL-10IL12BIL12RB1IL1AIL1BIL1R1IL1RNIL6LAMC2LIFNFKBIAOSMPDGFBTNF
Genes (22): CSF3, IL1A, CCL3, OSM, LIF, IL1B, IL1RN, FN1, COL4A1, IL6, IL1R1, CCL2, IL12B, PDGFB, CCL4, NFKBIA, IL12RB1, TNF, CCL5, IL10, CSF2, LAMC2
